Gene lists read by software from the paper's tables and supplementary files (Rummagene). Names were converted to human gene symbols, whatever the organism studied; row order is not kept.

Genes (17): PTPN11, GRIN2D, RRAS2, NRAS, SPRED2, SOS1, MAPRE2, MAPK1, RAF1, MRAS, KRAS, EBAG9, MAPRE3, RIT1, BRAF, LZTR1, SOS2
Column: fnsys-08-00051.nxml--Early_blind
Caption: The EB group included **1**  Early blind and sighted characteristicsEB1EB2EB3EB4EB5EB6EB7EB8EB9EB10EB11EB12EB13EB14AvgSDSightedNS1NS2NS3NS4NS5NS6NS7NS8NS9NS10NS11NS12NS13NS14

Paper: PMC3985019
